Gene lists read by software from the paper's tables and supplementary files (Rummagene). Names were converted to human gene symbols, whatever the organism studied; row order is not kept.

Genes (7): E2F4 EZH2 IGF2BP1 IGF2BP3 IQGAP1 SOX10 TTN
Column: cancers-13-04848.nxml--Biding_Partner_s
Caption: gene transcription in the nucleus and fine-tune protein stability and activity in the cytoplasm (**Table 1**)  Protein-lncRNA interactions in melanomaCBX7 (PRC1)EZH2IGF2BP3SOX10E2F4SUZ12 andEZH2IQGAP1p32Brn3a and ARAR and EGR1lipin 2IGF2BP1PP1αTTN

Paper: PMC8508152
